Paper: PMC12276682
Source: Rummagene, which extracts columns of genes from supplementary tables. Genes are given as human symbols even where the study used another organism, and not in the table's order.

Column: 12974_2025_3517_MOESM2_ESM.xlsx-Sheet1-Gene
Genes (11): SLC27A4, CD36, ACSL1, ACSL3, ACSL6, LIPE, IL6, PNPLA2, SLC27A5, ACSL5, ACSL4

Column: 12974_2025_3517_MOESM3_ESM.xlsx-Sheet1-id
Genes (2139): C1orf56, PRKCSH, CCT6A, TMTC2, DZIP1, CD180, LCP1, ZNF33B, R3HCC1L, RBM47, ANOS1, CD151, PCMTD1, CYP1B1, SLC6A4, IRF2BPL, RHOU, PRIM1, TMEM134, RBM39, UGGT1, PIGP, CERCAM, MXD1, LARP4, PPP1CB, DTX4, CASP1, ADGRD1, PARP14, SRSF7, MORC3, PPM1L, PANK3, MFSD11, DOCK2, DDX21, LRSAM1, GSTK1, DNAJB6, LAT2, PHF21A, USP2, RPS25, TRA2B, LGALS3BP, LGI4, SLC45A4, GPR37L1, C1orf162, DPYD, METTL21A, LY75, PAPOLA, FAM222A, SNX10, VPS8, KIF5B, GRINA, CRYAB, FES, ITGA9, ARHGAP21, LTA4H, SH3D19, TNFRSF10A, PPDPF, SLC35B2, RAD21, LTC4S, PMEPA1, KCMF1, ERGIC1, PPP2R2C, ATP1B3, ACTN4, FILIP1, KDM7A, ARID1B, HGH1, TMPO, COL18A1, PIK3IP1, PGS1, NPIPB5, GCLC, GK, MYO18A, TARBP1, ZFYVE21, GRIK4, PTAR1, DNASE2, DNAJB2, PPID, DNAJB11, MAN1B1, LDHA, YIPF5, CEBPD, CKS2, MPC2, OSTM1, HCST, NME6, ELF1, KLHL2, WDFY3, HEPH, SLC25A27, FNIP2, EMP3, HSPA1B, PLAAT4, SSH2, RAB39A, SUGP2, MFSD1, PEBP1, STOX2, PAQR8, AQP6, SMAD6, FBXO42, ASXL2, ABCG1, RAB40B, SRSF5, KBTBD11, TMED5, AZIN1, FUBP1, SYS1, FBXO5, FAM131B, LPL, HELZ, DYNLL1, GPATCH2L, SLC39A10, ACIN1, DPYSL2, RPL18A, ABCA2, PPP1R14A, TMEM39A, CDCP1, MTIF2, HK1, HNRNPH1, ENO3, TUT7, VTI1A, UNC119, KLHL32, APBB2, DHCR24, INVS, DENND2D, ARL17A, SCD, ANP32B, FOLH1, PIK3R1, IGSF21, ADAMTS10, H2BC18, SMG5, PRPSAP1, ST8SIA4, ARHGAP4, BEX2, METRNL, HGS, CCDC40, RAB30, RYR2, CD302, GADD45B, OSBPL1A, NANOGNB, CNDP1, PIP4K2A, WNT5A, ZFAND1, NPEPPS, CLN8, TNFAIP8, IFNGR2, UBN2, DOP1B, IER5, RASSF7, TOR1AIP2, SCD5, SMOC1, PYGL, CSNK2A1, ZNF514, KANK4, SCO1, CERT1, SMG1, GPBP1L1, TANC2, MEF2A, LST1, ZMYM5, ATP11A, RETREG1, ARG2, LCOR, NOTCH2, CSF2RA, THBS2, DNAJB1, AHRR, MR1, ARK2N, P2RX1, RAB42, CTBP2, RACK1, SCIN, MCL1, FURIN, CD320, PRP4K, SPCS3, NPIPB3, SLIT3, CLEC1A, PDXK, ZNF148, A2M, GRIA2, BCL6, TAGLN2, BOK, PIM1, FPR1, SLC1A3, PXK, DOC2A, BST2, ZFAT, TRIM11, ORC4, TRIO, PNISR, EIF2B2, RREB1, NUPR1, ZMYND15, FOXN3, AHCTF1, ZNF518B, KDM6B, ABR, PDIA2, TNFRSF10D, USP34, RASSF4, ETV6, NPY2R, METRN, EXT2, SLA, SAMSN1, NFIL3, SIKE1, SLC2A3, SHROOM4, ZIM2, CTU1, FCGR1A, NOVA1, SRFBP1, CSF1R, AMER2, RALGAPA2, TRIM23, PHF20L1, EXOC8, NSMAF, BIN1, GNAI3, PPME1, ST18, UHMK1, IFRD1, MTRF1L, ZSCAN16, HOOK3, TNFRSF1A, CORO1C, PCBP1, HHIP, BCL10, SOBP, DPAGT1, S100A6, LDLRAD4, LOC102724594, CEBPZ, SIRPB2, TMEM243, FLNA, F3, CACYBP, ZDHHC15, DDIT3, RAPGEF3, MRPS5, WHRN, ABHD3, SAP30, NFIB, TMEM131, CRYL1, ARSI, PPP1R14B, CALD1, ERMN, RASGRF1, NLRC5, SLC30A3, SCG3, TMEM50B, ARMCX3, CYBC1, KCNMA1, SLC38A2, PPP1R36, ARIH1, ZNF431, PLEKHH1, UBE3B, ADGRB2, XPO6, LMNB1, CPVL, IQGAP1, ARL17B, STAG1, B2M, INTS6, CEP135, RPS26, APBB1IP, HSPA8, HP1BP3, FNDC3B, CMPK2, RB1, MMP28, GREM1, SEC16A, HPCAL1, PIK3AP1, CDK14, BTN2A2, AGFG1, ARFGEF3, MTLN, PLCD1, ATG16L2, MRPS6, ZNF561, GALNT10, SDF2L1, MAFB, IL15, SETDB2, EAF2, KLHL20, CYP27A1, COBL, SNAP23, TRAPPC10, CCT8, MFAP3L, SP100, LILRA4, GOLIM4, CHPT1, AMOTL2, POLG, NOL8, CEP95, FKBP4, FAAH, TNFSF14, OLIG1, PNRC1, CHIC2, USB1, CDKN2AIP, TLR4, PATJ, PACS2, DLGAP2, JAK3, RPRD2, MAP3K20, TMEM163, ENPP2, ZNF292, IL17RA, GRID1, KDM4B, GCA, GBGT1, SORCS2, NTSR2, AZIN2, TRPM7, LEPROTL1, OSTC, SERP1, IGF2R, FCGR2A, SARAF, ERO1A, PPP2R2D, SMYD3, MLKL, GNAS, C10orf90, MT3, RAPGEF5, PRPF38A, ADAM8, INHBB, TNS3, HSPA5, HSPA6, MAN1A1, GSTO1, TTYH1, ITSN2, ACSL1, HNRNPC, GGT5, TMEM176B, AP3M1, TMEM151A, JAKMIP3, EMB, IRF1, GPR62, TDG, DNAJC2, EDEM3, CDV3, USP54, SRGAP3, CFD, ZNF675, CYBA, SLC25A32, MAP7, STX6, CNP, EIF4A1, ATP10D, THBD, TRAPPC2L, ADCY5, CDO1, C14orf132, STK38L, STAT3, SEMA3B, ATP1B1, CARD8, EBI3, NFATC2, SUSD1, HSPD1, HSPA2, MAPT, ZC3HAV1L, ZNF391, COL4A5, P4HB, TPM2, TMED8, SRM, FAM169A, ARSG, SLC20A1, ENGASE, ATP5F1E, GSDMB, NRARP, GPRC5B, SEC14L1, VMA22, EHMT2, LARP6, PHLDB1, FCHO2, EPG5, RAP1B, OR9H1, CHADL, SPRY2, PLIN2, CALN1, NEO1, CIZ1, CCNT2, ZNF445, REST, SHROOM1, TMEM139, KAT6A, IFT80, VEGFB, HSPB1, RAD52, TSHR, PLEKHG3, GRM3, GPM6B, SLC1A2, FGFR2, CNTNAP4, CAB39, ATP6V1B2, TBC1D2B, CD33, RBM25, SETD1A, KCNH8, SATB2, HPS3, RPL11, AHCYL1, RNF216, ZNF652, GPRIN3, COL9A3, ALOX15B, SLIT2, IL18, NOL7, ZNF365, FOXK1, ENSA, ASPA, SPATS2L, HM13, IDS, SIM1, ARHGAP18, C5AR1, MAPKAP1, ADAM33, MLXIPL, CLDND1, SPINT1, CD14, ARHGAP26, SRSF11, ZC3H7A, AGPAT3, KIFC3, B4GALT4, SLC6A1, KTN1, CDC42EP3, DLG2, ARL6IP5, FNDC3A, RPS15A, LSG1, SART3, MARCKS, ANKRD18A, SLC6A6, VPS13B, DNAJC9, KMT2E, PLCG2, SLC35E1, TUBA1B, CCT3, FAM120A, ANXA5, EYA3, ARHGAP15, KAT8, TRPS1, ZDHHC8, DNAJC6, PLXNB1, MTHFD2L, CELSR2, GPNMB, ANXA2, GPR37, PDIA4, PTPRG, IP6K3, YWHAG, LPIN2, CD22, SPIDR, COQ3, ADGRG1, PPP2R3C, CLMN, PSAT1, PLP1, NPL, AFMID, TMEM259, PROCA1, FSTL5, TTLL7, EML4, AFF1, H1-2, RXRG, SELENOS, KCNAB3, CHCHD7, PDE1C, TLR5, POFUT4, FGFR3, IP6K1, SLK, PAQR4, NFAT5, SPECC1, CNEP1R1, ARHGAP31, SLC45A3, SLC36A1, CDK11A, PHF20, PPP1R12A, DLG1, ACSL4, ZNF322, KAZN, KLF6, HCN2, LECT2, PCCA, ZNF208, MARK3, LSP1, LCP2, CTSL, NFYC, SNCA, TMEM98, KIAA1586, LIPG, ZFHX3, TMCC2, UBE2B, LGALS8, LARS1, UTRN, TRIM8, SNORC, KIF27, ATP1B2, FGD4, TUBB2B, GAL3ST1, RAB20, ZSWIM6, XRRA1, SLC24A2, RUNX2, KLK6, MACROH2A1, KAT2A, HAPLN2, NAA16, TFEC, KIN, PPP2R2B, PMP2, CFAP298, EVL, RASGRF2, LPP, CCM2, TNFAIP2, HOMER3, SETX, CALM2, IQGAP2, KEL, CUL7, CNTN2, CLU, FAM20C, ZNF708, PPA2, MRNIP, HNRNPA2B1, C1QTNF9, LYZ, GABRB1, SOD2, HERC4, H2BC5, SULT1A3, NFASC, CHI3L1, SLC15A4, CYP7B1, EGLN1, GJB1, DISC1, TMEM178B, TRIM5, PER3, RGS17, TRIM37, PLXND1, ATG7, EFS, ZCRB1, WSCD1, CSTB, CCR1, IZUMO4, DCAF16, TBC1D16, SRGN, UNC13D, CYTH2, DAAM2, MYO1G, FCGR2B, SELENOP, CLEC9A, PLXNC1, HERPUD1, ZNF24, B4GALT5, SLC5A6, ACTN1, PLOD3, CRADD, BDH1, PSME3, PRPF40B, CCDC71L, HIP1, ITGB2, NR2C1, VPS13D, KCTD12, ANKRD49, PNMA6A, SPATA2, MAL, CUEDC1, MRPS31, TRIM24, GNA13, NXF1, CHST3, NUCB1, TRIM56, DYRK1A, SLC51A, DNAJC21, PMP22, ZNF217, NOS1, ABCA8, PRDM1, MS4A4E, ZBTB33, NCOA3, BICD2, ANK2, STAB1, TRIL, VDR, APOC1, CYFIP1, M6PR, SOX10, MBOAT2, DUSP22, NDRG1, ALDH2, DNAJC3, DLG3, ZBTB1, EEIG1, EIF5, ZNG1B, WDR82, ITPKC, APOC2, MSRA, CSF1, PGM3, LONRF3, PLLP, STMP1, USP22, DOCK9, MRTFA, CHST11, SFT2D2, MAP3K2, RASGEF1C, MYRF, SLC7A6OS, SPINDOC, EDEM1, SERPINI1, AHSA1, CCDC12, ATXN1, MCTP1, RPS27A, KNSTRN, CCL5, IFI30, MMP24OS, EFNA1, KDM5A, BCAS1, NEK9, ADSS1, RESF1, RPS13, TNFRSF12A, GLS, NUMB, ATP2A2, RPS6KA3, NFKB2, SF1, AHNAK, FADS1, CYRIB, HADHA, MS4A6A, C17orf67, SYVN1, PTBP3, VMP1, SMS, PTK2B, SEC31A, ZNF423, SLC39A14, SLCO1A2, FTCD, TLR1, SOCS6, FAM53B, CEP295, PLAC8, CCDC107, MS4A4A, DMXL2, TSTD2, CD74, CORO2B, MARVELD1, TSC1, RPS19, PRUNE2, FRMD5, SCARB2, E2F4, MROH6, EEF1D, SH3GL3, SP1, CPM, LTBP2, COPB1, TLN1, UGCG, STMN4, CREB5, MITF, DDX3X, DERA, DENND4B, FGR, EMP2, SACM1L, FXR1, NUFIP2, LANCL1, SGTA, MYO6, SEPHS2, ARPP21, DNMT3B, ITGAV, EPB41L1, ARHGEF40, LIMCH1, SEMA4B, GLTP, BACH1, NOP10, CHORDC1, ZNG1A, FRRS1, HYOU1, FTH1, NCK2, FMN1, ELK3, ELL2, HAUS8, TUBGCP2, ABCB4, APBB1, SLX4IP, UGP2, VKORC1, UBXN7, DMD, NF1, HIP1R, RBPJ, COPS5, BLOC1S6, COLGALT1, MKNK2, CDH19, POLR3C, FAM124A, HBP1, H1-4, STK24, SMARCD1, SNX22, STMN1, TMCC3, FMNL1, PRKCE, AUP1, FBN1, GTF2IRD2B, SLC48A1, MSR1, KDM2A, PPFIA3, ZDHHC9, ASCC3, MBD4, USP9Y, VSTM2B, SLC11A1, BLTP3A, ACAP2, IRAK3, CSNK1A1, PTEN, MAPK14, SRCIN1, RPL6, N4BP2L2, SIRPA, PPP6R3, JMJD6, SOCS3, SULF2, VPS50, APOL2, CR1, NDRG2, SHMT1, LENG8, HHATL, GOLGA3, ARHGEF12, PET100, POU3F3, BMP2K, GLA, ZNF827, TUBB4A, CFAP410, XPNPEP1, TLR6, COL8A2, LSS, LRRK2, SWAP70, CLASP2, MTPAP, TLR7, HSPA4, TSPAN14, TXNIP, EDEM2, AGPAT4, DNAJC5, SEC24D, LILRB3, SOAT1, ASPHD1, PARVG, RAB27A, S100A11, PKM, ZDHHC20, RPL38, CIRBP, BLNK, LACTB, CD81, IKBKE, POLE4, SEC14L2, GNS, TENT5A, PURB, QPCT, UBE2D3, PRMT2, FBXO32, PSTPIP2, RILPL1, SPINK9, TAGLN, DSE, ANKRD12, TMEM176A, QKI, ADAM9, NCAM1, AIF1, C3AR1, IL1RAPL1, DNM3, PARP4, ACSF3, MYDGF, PGP, DPYSL4, MTA1, C19orf25, ATP8A1, ATP6V0E1, PREX2, LDB3, RBM27, MBP, STX7, MTMR4, SLC1A5, SYT11, KATNIP, CHD2, STING1, CDC42EP1, KLHL9, ARHGAP10, CALM1, TRIM25, PCNX2, PRRG1, OR52K1, NECTIN1, IGSF8, MAPK3, AIF1L, HOOK2, PDE6B, RPS28, RAP2B, HSBP1, CTNNA3, CD53, UBA7, ARL10, TMED10, ATF5, RNMT, MRPL40, FCHO1, GPD1, TNRC6B, TFIP11, MRPL54, CGGBP1, TBCB, RNF130, CNPY3, PPP1R11, SULT1C2, ENDOD1, AASS, AKR1B1, PLEKHG1, QDPR, HSP90AB1, RPS9, C2orf72, PTGDS, DENND4C, IFI44, MS4A7, CTSD, PLXDC2, IFNLR1, CNDP2, RNF114, CDS2, WIPI1, MTSS1, TBC1D8, HNRNPU, ABCA1, RPS15, ARHGAP24, P4HA1, RAB1A, FILIP1L, MGAT1, MPV17L, UBAP2, ZDHHC7, ZMIZ1, RNF169, RPS3, PTGER4, AACS, CCT5, PTMS, TXNL4A, SLC8A1, DUOX2, TMEM51, SLC27A5, MALT1, ERC2, LIFR, ERBB2, SCG5, ABL2, TP53TG5, MRPL3, SLC47A1, ANKRD22, HDHD5, ARFGEF1, TTYH2, GNAQ, DDR1, ZC3H11D, PTP4A3, ENOSF1, KCTD5, ZNF704, DDX5, RNF144B, RENBP, CNTN1, CEBPB, CDC42BPA, FEM1B, AP1G2, TOP1, SLC35F2, LANCL2, IER5L, ENHO, SLC25A37, HEPACAM, LUC7L2, NCKAP5, DAB2, TRPM2, CFAP97, ASPNAT, S100B, DOCK8, ZNF830, FBP1, CAPG, HDAC11, GRN, NADK, FEZ1, PLCB2, CTSZ, FOXN2, TUT4, SOS1, CD86, SERPINA1, S100Z, PHC2, DOK3, LINGO1, FAM229B, TET2, PLAT, CPEB1, SNX18, MED21, MDM2, RSRP1, ATP6V1C1, ADM, SIPA1L2, RPL13A, NEMF, SF3B1, TMEM144, PATL1, CDK2AP2, CTNND2, GTF3A, RHOQ, TRIM2, RELT, ANKMY2, PXDC1, PLD4, PFKFB3, STK4, FPGS, INPP4B, RFX4, KIF21A, TAL1, GPR65, CDK18, PDP1, ARHGAP9, TNRC6C, EVI5L, APBA2, PTPRZ1, FER, KIF5C, ZNF763, MXD4, GSTM4, NEDD4L, TNFRSF11B, AK5, PLCH2, HDLBP, SIGLEC10, STIP1, CBL, SPNS3, IL27RA, STARD13, ZNF81, EXTL3, RGS12, P2RY12, CRY1, NEK10, ORMDL1, RUNX1, FLAD1, CLCN4, CTTN, SMAD2, MLEC, RGL3, DOHH, GPS2, PLAUR, CDC40, PARP8, PPP1R10, RPS27L, DNAJA1, WIPF3, MYO9B, VSIR, MAG, ATP6V0E2, MYO15B, RPL13, TMEM147, MAP1A, NEU1, MOB3B, ANKZF1, VASH1, NRXN1, PPP1R15A, SEMA5A, FLOT1, KCNE1, RPL10, MPPE1, RNASET2, RNF144A, TARS3, TTC32, CD55, GZF1, RAF1, TBC1D2, TBXAS1, TMOD3, B3GAT1, VCF2, PSME2, TOM1L2, CTSO, INTS5, RNF217, ZFC3H1, GGTA1, GOSR2, MAP3K8, SUGT1, DNAJA4, HSP90B1, EID2B, PTPRK, GSK3B, LIPE, PHC3, HEXA, LZIC, HSD17B2, CUX1, ARHGAP27, NFKBIA, CCNG2, PRR3, ZBTB16, GPR162, IRF2BP2, RAMP3, CELF1, OTULIN, ID2, DENND3, FXYD4, S1PR5, MYPOP, ARRB1, PI4KA, DDX6, KCNG1, PGK1, CACNA2D1, WDR37, ASH1L, FNBP1L, ITGA2, ZNF302, RPP14, MYH14, CTSC, SOX2, APLP1, LRRFIP2, AP2A2, CCP110, DTNA, TMEM198, CNOT8, SMAP2, HSPA1A, MARCKSL1, CXCR4, PACSIN2, SLC4A4, ZNF488, SLC11A2, GABRG2, CTNNB1, SLC29A1, COMTD1, DCP2, EEF1B2, TNK2, KIF1A, GNG2, CTSA, CBX5, SLC6A9, IL4I1, VSIG10L2, LAIR1, CHN2, CD300A, NOTCH1, ALOX5AP, RFWD3, BAG3, NABP1, LRP1B, EIF4EBP2, HID1, PCM1, PTPN12, MEIS1, BMPR2, LAP3, ASAH1, ABHD13, HELB, LMO7, STX3, TNPO1, ATM, PTPN2, NKAIN2, PHLDA3, NKX6-2, ARAP1, LIMD1, NFKB1, NACA, MAX, PCYOX1L, PIK3R5, EXOSC1, TRAM1L1, SGIP1, CLEC7A, LRPAP1, C21orf91, MERTK, CREB1, PAQR6, GLRX, CREBRF, MPDZ, BNC2, SPP1, AGAP1, SLFN11, OLIG2, SNAPC3, P2RX7, MPHOSPH8, CH25H, DIDO1, NKX2-2, FKBP5, CD163, PCDH9, MITD1, MFSD6, SIRT2, PAPOLG, RRBP1, MOBP, NAMPT, CDC27, AZGP1, RBM6, ELAVL4, PTPN22, CDC42SE2, WSB1, ZNF586, PRELID1, GFAP, JOSD1, TAF8, EEF2K, NTNG2, COL16A1, LMTK1, HMGN3, KCNJ3, SNTA1, JAM3, RPS16, ELOVL1, ATG3, ALDH1A2, SFTPC, QTMAN, LHPP, ATG5, MBNL1, LGR5, LRP4, BLOC1S2, FAM107B, UBR5, ENY2, CTSB, SLAIN1, CLDN11, SKIL, JUP, ARLN, PDCD4, NAT9, GFPT1, SLC15A2, EIF4E3, ADAM17, SETMAR, EFHD1, CALCOCO2, RASGEF1B, POLQ, DARS1, LARP7, SPOCK1, GRPEL1, NOPCHAP1, FTL, IKBKB, FAU, ZBTB25, DIPK1C, OAZ1, ADAMTSL3, REL, PANX1, TGIF1, CLCN7, HS3ST5, ARNT2, AZI2, CDH20, SIRAL2, PLPP3, APC2, TF, DHRS12, FLT1, TMTC4, GGA2, CYTIP, RPL37A, PTN, NPDC1, PFN2, DNAJB4, PIGU, APOD, ANKRD36C, ZBTB6, SNX27, ANAPC16, COLGALT2, PEX5L, TRMT10C, APOE, CRLF3, ACTN2, SLC25A24, PCBP4, LGI3, RNF220, LRIF1, DUSP15, ZNF676, OMG, MAB21L3, TNIK, FBXL5, CDK6, MEGF10, RPL41, MICU1, YEATS2, CTSS, METTL4, ADARB2, LHFPL2, MIF, TBC1D5, IKBIP, ETS2, NOTCH2NLA, FAM13A, TUBA1A, FAM171A1, SLCO3A1, IFITM10, STAT6, EDIL3, FNBP1, CD63, HRH2, ANK3, STEAP3, APP, TXLNA, ZNF106, ATP8B4, PGRMC1, DERL3, DNAJC15, MANF, YBX1, HPS1, KIAA1755, ZNF268, SPRY1, ARL11, ZNF557, DRAM1, BTG1, SNX13, KANSL1, PUM3, CLN3, MGAT4A, IL1RAP, CAMK2N1, CADM2, NTM, PRR7, MAP2K1, ADORA1, IFNAR1, FAIM2, GALNT2, PPARD, TCP1, CHFR, LYST, CHCHD6, CAPNS1, RPL7A, VIM, SBNO2, SQSTM1, RPL36, RBM23, AFTPH, AGRN, ATP6V1E1, CRABP2, MDM4, C1orf198, PDE4B, INPP5D, PPARG, SH3GLB1, TIFA, UBC, EPHX1, GPM6A, MYOF, NIBAN1, MED28, SMCR8, HEPN1, SPRING1, OR51D1, TBL1XR1, PI16, NRBP2, MARK1, G3BP1, OPALIN, ITPRIPL2, PFKP, PAG1, SERPINB9, HSP90AA1, VWA1, GABBR1, CDKL5, TTL, EGFR, HSPH1, ZCCHC3, CD44, LSM8, NACAD, EMC10, BRI3, LITAF, TNFRSF11A, ARPC5, ABHD17A, NCKAP5L, ZNF3, POLR2F, DDX39A, TPPP3, ZNF462, SAT1, DSC2, LRP1, SAMD1, SLC17A9, IFI16, BTBD8, TMEM170B, CNOT4, TNFSF12, SMURF2, PMPCB, EIF4G2, PTPRE, OSBPL3, PHACTR3, SLC22A17, PLEKHB1, MPC1, MAPK8IP1, CAST, RPS3A, CYTL1, DGKE, CD164, AKAP6, TSPAN5, SLC43A3, RTKN, RANBP2, UBALD2, TMEM125, ARFGAP3, SLC30A7, CD28, GJC2, FTSJ1, RHOT2, SASH1, CERK, JUN, ZNG1E, BASP1, IDH1, SLC13A3, FGF1, LRP2, RPS10, NMRAL1, TOR1B, RNF149, SH3GLB2, CRELD1, S100A4, TNFRSF13C, CERS6, SH3PXD2B, ST14, SPIN4, CPEB4, ASXL1, MCRIP2, PRIMA1, FHL3, GOLGA4, DUSP3, ENG, TFE3, GNAO1, HIVEP3, FGF23, PTPRD, FAM234A, BACE1, UTY, DYRK4, MPP1, PRSS23, TAPBP, HERC3, F11R, CHD3, GPIHBP1, IPO13, EFCAB13, RPS27, FSCN1, ANKRD28, GALNT15, USPL1, DENND6B, DENND1A, DIPK1B, PPA1, ZNF121, ERBB4, CYB5R4, CCDC88A, CDC42SE1, LONRF2, PHYKPL, LIMK2, MAPRE2, IFI44L, CCER2, IVNS1ABP, PDIA6, SPTLC2, PPIB, ADGRG5, SFT2D3, MAFG, DST, XBP1, OSBPL5, ANKS1B, PALM2AKAP2, FCHSD2, TPPP, NAV2, NGLY1, ARL8B, ZNF618, FGF9, NFIX, SPOCK3, PLXNA1, FYB1, SERF2, AP3S2, SFRP1, DHX37, BAX, PLSCR1, HDAC3, ZNF536, H3-3A, LGALS3, BNIP3L, SLC5A11, TRIM44, EMILIN1, RPL8, CADM1, LGALS1, SOX8, CCND3, HGSNAT, IKZF1, CD38, MYO1F, TAF1D, RALGDS, CEMIP2, TRAF3, PRR18, FOSL2, CELF2, SMCO4, FARP1, NTRK2, PRKDC, PPP1R16B, FAM107A, NDUFB7, NUP62, HCK, FNIP1, PLA2G7, IL10RA, SMYD4, TNFAIP3, ADARB1, LILRB1, VAMP2, ZCCHC24, DDX39B, CRISPLD2, ANKRD65, ADGRE2, ZDHHC11B, BIRC2, MLC1, MIER1, HCLS1, LMO4, MTMR7, FA2H, ZNF511, XPO1, SYNJ2, MAML2, NSMF, HAMP, GSDME, RBMS1, SPATA13, BANP, ARHGAP1, MOG, SDCBP, HSPA9, ADIPOR2, GRAMD4, ADISSP, BRAP, RPL18, SRSF12, NES, SDCCAG8, DUSP10, RGS19, HSPE1, RNASE1, GRAMD2B, TAOK3, DESI2, DYM, ANLN, YBX3, PDIA3, PJA2, CA2, LRRFIP1, WAC, SCHIP1, DSEL, CASP4, SPTBN1, LCMT2, SESN1, MYO1E, ACP5, ATP6V0A1, OAT, STPG1, CARNS1, SMIM10L1, SIGLEC8, CSRP1, UBXN2B, ZNF706, PATE2, CALR, TMEFF2, SMAD3, DNER, HEXD, KCNJ10, SRGAP1, SIRT7, LRRC75A, IDH3A, NUDT3, SLCO2B1, NDRG4, CD9, FAM47E, ERBB3, CCDC69, CKB, NECAB1, TTYH3, FMNL3, CCDC117, ELAVL3, PPP1R3B, BRSK2, NUP42, WDR26, CLIC2, DRAM2, TAB2, ZFP36L1, PCDH17, ZNF507, NBPF1, TMEM150B, SPACA6, RUFY1, NUCKS1, ABLIM1, ACTB, KDM3A, TPT1, TGS1, MSN, THEMIS2, MPP2, CCDC77, ZBTB34, ZMAT1, KCNMB4, PIEZO2, ROGDI, PRRC2C, CASK, PAQR5, ITGB4, FCGR2C, PLPPR5, MCOLN1, NT5C2, NHSL1, TCEAL1, USP15, ZMYND8, SESTD1, PRKD3, PDK1, ZFHX4, AGAP2, ZC3HAV1, CHST15, RAC1, LASP1, LRRC4B, CCNL1, FXYD5, SAMD7, H2AC6, ZNF33A, SLC44A1, SLC27A3, AAK1, DPYSL3, NRP1, TLN2, ACADVL, LIMS1, FBH1, CCDC24, TATDN3, TMED7, DDX18, CX3CR1, ZNF281, H2BC21, AUTS2, LUZP1, TRIM14, SLC5A3, DPYSL5, HMOX1, HIF1A, CTSH, CCNH, SLC16A10, IRS2, NRXN2, TFPI, SEMA4D, PAK2, ABCA6, LGMN, PTGES3, FAM13C, KLHL6, FCGRT, HECA, ZFX, SCCPDH, UGT8, MTHFD1L, MTUS1, SIPA1L1, SLC12A2, RIPK2, TIMM10B, TMEM179, NEK6, CD37, SLC6A8, INSIG2, CDKN1C, HMBOX1, H2AC8, CMTM5, NDEL1, PRPF8, DNAH17, KIF1B, GAB3, JADE2, SELENOH, ATOH8, MLXIP, SUN2, NSD1, ADD3, ELAPOR2, TSC22D4, TFRC, ZFY, SMARCD3, GTF2IRD2, SRSF3, CFLAR, FAM110B, GYPC, BRPF3, ARHGAP23, XRN2, CHSY1, PLPPR1, CDC42, DBNL, ZNF407, KLHL42, RSRC2, ZCCHC2, CADM4, B3GNT2, SLC38A10, PCSK6, UNC5C, RALB, HEATR6, SERPINE2, PABPC1, PTPRF, TMEM255A, TBC1D14, UBE2G2, BRMS1, FAM20A, USH1C, RPS29, AKAP13, GRB2, TMEM235, KLHL36, SVIP, DHX8, GTF2H1, ZNF207, GRAMD1A, SEMA6A

Column: 12974_2025_3517_MOESM4_ESM.xlsx-Sheet1-id
Genes (177): LITAF, HMGN3, VIM, VASH1, THEMIS2, ABCA1, CEBPD, CDS2, IRF2BP2, AHNAK, CCND3, FCGR2C, PIK3R1, BNIP3L, ACSL1, HEXA, P4HA1, PLIN2, TRPS1, MAX, S100A6, ADGRG1, SQSTM1, KDM3A, SPTLC2, CSF2RA, MAFB, SIGLEC8, GK, TMEM50B, HM13, NAMPT, RHOQ, MERTK, SDCBP, H2AC6, SLC11A2, MCOLN1, FMNL3, ACADVL, PLAUR, ACTB, ZBTB16, H2BC18, NUPR1, CD164, LILRB3, RANBP2, PLD4, SPP1, SPATA13, RBPJ, TUBA1B, GPNMB, LIMS1, HIF1A, SEC14L1, STAT3, MGAT1, C1orf56, LDHA, CEMIP2, SOD2, GNA13, LGALS1, CDKL5, GALNT2, RASSF4, CPEB4, ARHGAP4, PARVG, ADGRE2, CTSL, TAL1, MEF2A, ZNF652, LST1, PLAC8, PLCB2, TLN2, SOAT1, USP22, RPS6KA3, SIGLEC10, CORO1C, PDXK, CPM, ARL17A, CTSD, ERGIC1, FNDC3B, ID2, BLNK, DOP1B, TUBGCP2, UGP2, PIM1, CD74, CSF1R, CHSY1, PLSCR1, MACROH2A1, ASAH1, ATF5, FNIP2, AGFG1, KLHL6, FMN1, RBMS1, TFRC, RAB42, LRP1, SLC2A3, SERPINB9, SLC5A3, PDE4B, MYO15B, MAP3K8, THBD, IQGAP1, ORMDL1, ARHGAP18, SLC11A1, BIN1, NPL, INPP5D, TNS3, ITGAV, VSIR, MARCKS, TUT7, MTSS1, FSCN1, ELL2, MCL1, CXCR4, CD163, ALOX15B, ATP8B4, MLXIPL, NUDT3, TANC2, DSE, PLXND1, CX3CR1, SELENOS, DPYD, DAB2, TNFAIP2, CTSB, CERT1, UBE2G2, IFNAR1, MBNL1, CYP27A1, MYO1G, MS4A7, RNF149, DMXL2, IGF2R, KCNMA1, PGK1, PIK3IP1, A2M, MSR1, UGCG, CHST15, ARHGAP27, CTNNB1, STAB1, RNMT, EML4, PLCG2, RBM47, LPL, TAB2, SAT1

Column: 12974_2025_3517_MOESM5_ESM.xlsx-Sheet1-id
Genes (108): TFRC, FMN1, SDCBP, ID2, DSE, MS4A7, IRF2BP2, NPL, PLAUR, TNFAIP2, ARL17A, RBPJ, CSF2RA, VSIR, H2AC6, RHOQ, PDE4B, CD74, SEC14L1, SOD2, PLCB2, CXCR4, CPEB4, LRP1, CHST15, TUBGCP2, HEXA, P4HA1, CX3CR1, UGCG, RBM47, IQGAP1, CPM, SIGLEC10, CERT1, HMGN3, PIK3IP1, PDXK, PLSCR1, SAT1, ALOX15B, USP22, KCNMA1, SPTLC2, CTSD, TAL1, VASH1, ADGRG1, ATP8B4, HIF1A, BLNK, KLHL6, CCND3, RASSF4, TAB2, DAB2, MAFB, PIK3R1, MYO15B, PLAC8, SLC11A1, EML4, SPATA13, HM13, ASAH1, INPP5D, CEBPD, UBE2G2, A2M, PGK1, MLXIPL, PIM1, BIN1, ACSL1, PARVG, H2BC18, SIGLEC8, FNIP2, ARHGAP4, FMNL3, ORMDL1, LIMS1, TLN2, RNMT, PLD4, C1orf56, FSCN1, MARCKS, CD164, ITGAV, LST1, NUPR1, SLC11A2, AHNAK, TUBA1B, MBNL1, MEF2A, CDKL5, GPNMB, ACADVL, CTSB, MGAT1, CSF1R, TANC2, MACROH2A1, SERPINB9, SLC2A3, NUDT3
